Source: Rummagene, which extracts columns of genes from supplementary tables. Genes are given as human symbols even where the study used another organism, and not in the table's order.

Genes (682): A1BG, A2M, ABCF1, ABI1, ACSL3, ACSS3, ACTG1, ACTN1, ACTN4, ACTR2, ADAM10, ADAM9, AFP, AGBL1, AGRN, AHCY, AHNAK, AHSG, ALB, ALCAM, ALDOA, AMBP, ANK3, ANP32A, ANXA1, ANXA11, ANXA2, ANXA3, ANXA4, ANXA5, ANXA7, ANXA8, AOC2, APLP2, APOA1, APOA4, APOB, APOC3, APOE, APOH, APOM, APP, ARF3, ARF4, ARHGAP10, ARHGDIA, ARRDC1, ASPN, ATIC, ATP1A1, ATP1B1, ATP1B3, ATP2B1, B2M, BAIAP2, BASP1, BCAM, BCAP31, BCL9L, BGN, BRCA2, BROX, BSG, BTF3, BTF3L4, BZW1, BZW2, C1QBP, C3, C4B, C5, C8B, C9, CACYBP, CALML3, CALR, CAP1, CAPRIN1, CASP14, CAT, CAV1, CAV2, CAVIN1, CCDC47, CCN1, CCT2, CCT3, CCT4, CCT6A, CCT8, CD109, CD151, CD276, CD36, CD44, CD47, CD55, CD59, CD81, CD9, CD99, CDC42, CDCP1, CDH1, CDH23, CDH3, CDSN, CELF4, CFH, CFI, CFL1, CHMP2A, CHMP4B, CHMP5, CLDN1, CLDN12, CLDND1, CLEC3B, CLIC1, CLIC4, CLTC, CMTM6, CNN3, CNTN1, COL17A1, COL18A1, COL4A2, COL5A1, CORO1C, CP, CPNE8, CPSF7, CSE1L, CSMD2, CSTA, CTNNA1, CTNNB1, CTNND1, CTSD, CTTN, CYFIP1, CYRIB, DARS1, DCD, DCN, DDX21, DDX39A, DDX3Y, DDX46, DDX5, DEK, DEPDC1, DHRS7, DHX9, DIP2B, DKK1, DLX5, DNAH14, DNAJA1, DNAJA2, DPP4, DR1, DSC1, DSCAML1, DSG1, DSP, DST, DYNC1H1, DYNLL1, EEF1A1, EEF1B2, EEF1D, EEF1G, EEF2, EFNB1, EFTUD2, EGFR, EHD1, EHD2, EHD4, EIF2S2, EIF3A, EIF3B, EIF3C, EIF3D, EIF3E, EIF3F, EIF3J, EIF3K, EIF3L, EIF4A1, EIF5, EIF5B, ENDOD1, ENO1, EPB41, EPCAM, EPHA2, ERP44, EXPH5, EZR, F10, F11R, F13A1, F2, F3, F5, F9, FABP5, FAT4, FBLN1, FERMT1, FGA, FGB, FGFBP1, FGFR1, FGG, FKBP1A, FKTN, FLG, FLG2, FLNA, FLNB, FN1, FSCN1, G2E3, GALNT3, GAPDH, GC, GFPT1, GGCT, GIPC1, GNAI2, GNAI3, GNAS, GNB1, GNB2, GP1BB, GPC1, GPRC5A, GSN, GYS1, H1-0, H1-4, H1-5, H2AC1, H2BC11, H2BC5, H3-3B, H4C6, HBA2, HBD, HBE1, HDGF, HIC2, HLA-A, HLA-B, HLA-C, HM13, HMGA1, HMGA2, HMGB1, HMGB2, HMGB3, HNRNPAB, HNRNPC, HNRNPD, HNRNPF, HNRNPH1, HNRNPK, HNRNPM, HNRNPR, HNRNPU, HP, HPX, HRNR, HSP90AA1, HSP90AB1, HSP90B1, HSPA1A, HSPA5, HSPA8, HSPB1, IARS1, ICAM1, IDE, IFIT1, IFITM1, IGFBP2, IGLL5, IGSF8, ILF3, IQGAP1, ISG15, IST1, ITGA2, ITGA2B, ITGA3, ITGA6, ITGB1, ITGB3, ITGB4, ITIH1, ITIH2, ITIH3, ITIH4, ITM2B, JUP, KCNH7, KIF18A, KPLCE, KPRP, KRT1, KRT10, KRT14, KRT16, KRT17, KRT2, KRT5, KRT6A, KRT6B, KRT77, KRT78, KRT8, KRT80, KRT9, KTN1, LAMA3, LAMA5, LAMB1, LAMC1, LAMC2, LAMP1, LCAT, LCP1, LDHA, LDHB, LGALS1, LGALS3BP, LMNA, LMOD3, LRCH2, LRRC59, LTF, LUC7L2, LUC7L3, LUM, M6PR, MACROH2A1, MAPRE1, MARCKS, MATR3, MCM3, MDK, METAP2, MIF, MINK1, MITD1, MME, MMP1, MPZL1, MSN, MTA2, MTHFD1, MTHFD1L, MVB12A, MVP, MYBBP1A, MYH7B, MYH9, MYL12A, MYL6, MYO1B, MYO1C, MYOF, NACA, NAP1L1, NAP1L4, NCAPG, NCKAP1, NCOA4, NDUFA5, NECTIN1, NMT1, NPM1, NRAS, NRDC, NT5E, NUCLEOLIN, NUDC, P4HB, PA2G4, PABPC1, PABPC4, PACSIN3, PARP1, PARP4, PCBP1, PCBP2, PDAP1, PDCD6, PDCD6IP, PDE4D, PDIA3, PDIA4, PFN1, PGK1, PHGDH, PIP4K2A, PKM, PKP1, PKP3, PLAU, PLAUR, PLCB3, PLEC, PLEK, PLG, PLP2, PLTP, PLXNB2, POLM, POLR1D, PON1, POSTN, POTEB3, PPARD, PPIA, PPIB, PPIE, PPM1G, PRDX1, PRDX2, PRDX5, PRDX6, PRG4, PRKDC, PRNP, PROM2, PROS1, PRP4K, PRPF40A, PRPF8, PRSS1, PRSS23, PSAP, PSMC1, PSMC2, PSMC3, PSMD1, PSMD11, PSMD12, PSMD6, PSME1, PTGES3, PTGFRN, PTK7, PTMS, PTTG1IP, RAB10, RAB11B, RAB13, RAB1A, RAB2A, RAB35, RAB40C, RAB5C, RAB7A, RABEP1, RAC2, RACK1, RALA, RALB, RAN, RANGAP1, RAP1A, RAP1B, RAP2B, RB1CC1, RBM12B, RBM39, RCC2, RDX, REEP5, RHOC, RHOG, RNF40, RNH1, RNPS1, RPL10, RPL13, RPL13A, RPL14, RPL15, RPL17, RPL18, RPL18A, RPL19, RPL22, RPL23, RPL24, RPL26L1, RPL27, RPL27A, RPL28, RPL3, RPL30, RPL32, RPL35, RPL35A, RPL36, RPL36AL, RPL4, RPL5, RPL6, RPL7, RPL7A, RPL8, RPL9, RPLP0, RPLP1, RPLP2, RPS11, RPS14, RPS15A, RPS16, RPS2, RPS20, RPS23, RPS24, RPS25, RPS26, RPS27A, RPS3, RPS3A, RPS4X, RPS5, RPS6, RPS8, RPS9, RPSA, RRAS2, RSF1, RTN4, S100A10, S100A11, S100A2, S100A7, S100A8, S100A9, SATL1, SBSN, SDC1, SDC4, SDCBP, SDCBP2, SELENOP, SEPTIN11, SERINC1, SERPINB12, SERPINB5, SERPINC1, SERPIND1, SERPINF1, SERPINH1, SET, SF3B2, SFN, SFPQ, SH3GL1, SHROOM3, SLC16A1, SLC16A3, SLC1A4, SLC1A5, SLC2A1, SLC2A3, SLC38A2, SLC39A14, SLC3A2, SLC44A1, SLC44A2, SLC6A15, SLC7A5, SMARCA5, SNED1, SNRPD3, SNX15, SON, SPP1, SPP2, SRP14, SRP68, SRP9, SRRM1, SRRM2, SRSF1, SRSF11, SRSF2, SRSF5, SRSF6, SRSF7, SSB, SSRP1, ST13, ST14, STK26, STOM, SUB1, SUMO4, SUPT16H, SUPT6H, SYMPK, SYNCRIP, TACSTD2, TAGLN2, TBR1, TCOF1, TCP1, TFRC, TGFBI, TGM1, TGM3, THBS1, THBS4, THRAP3, TJP2, TLN1, TMED10, TMEM87A, TMOD2, TMUB2, TNC, TNFRSF12A, TNRC6A, TOGARAM1, TOP1, TOP3B, TPBG, TPI1, TPM3, TPM4, TRA2A, TRA2B, TSG101, TSPAN14, TSPAN5, TSPAN6, TUBA1B, TUBA4A, TUBB, TUBB4B, TXN, TYMP, U2AF2, UBE2O, UPF3B, VAMP3, VAMP8, VAPA, VAT1, VCL, VCP, VPS37B, VPS37C, VPS4B, VTN, WARS1, WDR87, XRCC6, YBX1, YES1, YWHAB, YWHAE, YWHAG, YWHAH, YWHAQ, YWHAZ, ZDBF2, ZDHHC5, ZNF208, ZNRD2
Column: 41598_2017_12403_MOESM3_ESM.xls-Supplementary_Table_S1-Unnamed_3
Caption: Supp Tables

Genes (75): ACTG1, AHCY, ALCAM, ANP32A, APP, BROX, BTF3L4, BZW1, CAVIN1, CD47, CD55, CD59, CD81, CD9, CFI, CNTN1, EEF1D, EIF2S2, EIF3J, EIF5, ENO1, EPCAM, F10, F11R, F3, F5, FGFR1, HMGA1, HMGB1, HMGB2, HMGB3, HNRNPC, HSP90AA1, HSP90AB1, HSP90B1, HSPA1A, HSPA5, HSPA8, ITGB1, ITGB3, KRT80, LAMP1, MME, MYH9, NACA, NAP1L1, NPM1, NUCLEOLIN, PABPC1, PDAP1, PDCD6, PDIA4, PHGDH, PTGES3, PTGFRN, RAB11B, RAP1B, RAP2B, RNH1, RPLP0, RPLP2, RPSA, SERPINC1, SET, SLC16A1, SLC1A5, SLC38A2, SLC3A2, SSB, ST13, SUB1, TACSTD2, TSPAN6, VCL, VTN
Column: 41598_2017_12403_MOESM3_ESM.xls-Supplementary_Table_S4-Unnamed_3
Caption: Supp Tables

Paper: PMC5622080
